Paper: PMC4670635
Gene lists read by software from the paper's tables and supplementary files (Rummagene). Names were converted to human gene symbols, whatever the organism studied; row order is not kept.

Column: ECAM2015-187265.nxml--Gene
Caption: the oxidative stress-related genes by screening for credible traffic between three specimen replication experiments (**Table 2**)  Differentially regulated oxidative stress-related genes in HUVECs following XXT treatmentGCLMNQO1TXNFTH1GPX6HMOX1OXSR1SELSPTGS1DHCR24MBCATUCP2GTF2IPDLIM1PRDX2GSTZ1
Genes (17): TXN, OXSR1, DHCR24, UCP2, GCLM, PTGS1, GSTZ1, NQO1, HMOX1, GTF2I, GPX6, SELENOS, PRDX2, FTH1, PDLIM1, MB, CAT
